Gene lists read by software from the paper's tables and supplementary files (Rummagene). Names were converted to human gene symbols, whatever the organism studied; row order is not kept.

Genes (5): IL17A IL6 IL10 IL27 IL4
Column: ijms-24-07960.nxml--Interleukin
Caption: cure. The clinical drugs targeting interleukins for treating neuroinflammatory diseases [17] are shown in **Table 2**  Assessment of interleukin targets and their clinical correlations when treating pain and inflammation associated with nervous system diseasesIL-1βIL-6IL-17IL-4IL-10

Paper: PMC10178921
